Source: Rummagene, which extracts columns of genes from supplementary tables. Genes are given as human symbols even where the study used another organism, and not in the table's order.

Genes (1821): AACS, AATF, ABCA3, ABCC3, ABCE1, ABCF3, ABHD17B, ABHD2, ABHD3, ABHD4, ABI1, ACAA1, ACADM, ACAP2, ACLY, ACOT7, ACSL1, ACSL3, ACSL4, ACSL5, ACTB, ACTN1, ACTR10, ACTR1B, ACTR2, ACVRL1, ACY1, ADAM10, ADAR, ADCY6, ADCY7, ADGRL2, ADGRV1, ADK, ADNP, ADO, ADPRS, ADSS2, AFF4, AGAP9, AGPS, AHCTF1, AHDC1, AHNAK, AHNAK2, AHR, AHSA1, AK4, AKAP1, AKAP13, AKR1C3, AKTIP, ALDH1A3, ALDH7A1, ALDOA, ALG12, ALMS1, ALPK1, AMACR, AMIGO2, AMOT, AMOTL1, AMOTL2, ANAPC16, ANK2, ANKFY1, ANKHD1, ANKLE2, ANKRD12, ANKRD17, ANKRD22, ANKRD40, ANKRD52, ANKZF1, ANO1, ANO6, ANXA1, ANXA11, ANXA2, ANXA4, ANXA5, AP1G1, AP1M2, AP2A1, AP2B1, AP2M1, AP2S1, AP3B1, AP3D1, AP3M2, APC, APEX1, APH1A, APOL1, APOL6, APPBP2, APPL1, APPL2, AQP3, ARF4, ARF6, ARFGEF2, ARHGAP1, ARHGAP18, ARHGAP24, ARHGAP33, ARHGAP35, ARHGEF1, ARHGEF26, ARID2, ARID5B, ARIH1, ARK2N, ARL17A, ARL4A, ARL6, ARMC1, ARRDC4, ASAP1, ASCC3, ASF1B, ASH1L, ASNS, ASPHD1, ASPM, ATAD1, ATAD2, ATF4, ATF6, ATG3, ATG5, ATP11A, ATP11B, ATP1B1, ATP1B3, ATP2C1, ATP5F1A, ATP5F1E, ATP6AP1, ATP6AP2, ATP6V0D1, ATP6V1A, ATP6V1F, ATPAF1, ATR, ATXN10, AVL9, AXL, B2M, B3GALT4, B3GNT2, B4GALT5, BACC1, BACE2, BAG4, BAG6, BAIAP2, BAIAP2L1, BAK1, BAP1, BARD1, BBS4, BBS9, BCAR3, BCAS2, BCAT2, BCL10, BCL9L, BCLAF1, BICD2, BIN2, BIN3, BIRC6, BLTP1, BLTP2, BLZF1, BMS1, BNIP3, BOD1L1, BOLA2, BRD4, BRIX1, BROX, BRWD1, BSCL2, BTBD10, BTBD9, BTF3, BTG1, BUB1, BUB3, BUD13, BYSL, BZW2, C1D, C1orf116, C2CD4A, C3, C6orf132, CAB39L, CACYBP, CAD, CALCOCO2, CAMTA2, CAND1, CAPN1, CAPN15, CAPN6, CAPNS1, CAPRIN1, CARNMT1, CARS1, CASK, CAV3, CBLL1, CBX3, CBX5, CBX6, CBX8, CCAR2, CCDC12, CCDC120, CCDC14, CCDC22, CCDC59, CCDC86, CCDC92, CCNB1, CCNB2, CCND1, CCND3, CCNE2, CCT2, CCT5, CCT6A, CCZ1B, CD109, CDC123, CDC25B, CDC42SE1, CDC45, CDC6, CDC73, CDCA7L, CDCA8, CDH1, CDIN1, CDK13, CDK2AP1, CDK4, CDK6, CDKL3, CDT1, CEBPB, CELF2, CENPF, CENPN, CENPU, CEP128, CEP15, CEP170, CEP89, CFAP20, CFAP97, CFB, CFTR, CHAF1A, CHD1, CHD3, CHD4, CHMP2A, CHPF, CHST9, CHTF8, CIAO2B, CIAO3, CIITA, CIRBP, CIZ1, CKAP5, CKS2, CLASP1, CLDN1, CLDN23, CLDN3, CLDN4, CLIP1, CLIP4, CLK3, CLPB, CLPTM1, CLTC, CMIP, CMPK2, CNOT1, CNP, COASY, COG1, COG2, COG4, COG7, COG8, COL12A1, COL19A1, COL3A1, COL4A6, COL7A1, COMMD8, COMT, COPA, COPB1, COPB2, COPE, COPG1, COPG2, COPS4, COX4I1, COX5A, COX7C, COXFA4, COXFA4L3, CPSF1, CPSF3, CPSF7, CPT1A, CRAMP1, CREB1, CREBBP, CRKL, CRNKL1, CSDE1, CSN3, CSNK1A1, CSTF1, CSTF3, CTNNB1, CTNND1, CTSA, CTSD, CTSH, CTTN, CUBN, CUL3, CUL4B, CUL7, CWC27, CXCL11, CXCL5, CYP24A1, CYP2J2, CYP4F2, CYP51A1, DAB2IP, DAG1, DAP3, DAPK1, DBN1, DCAF11, DCAF7, DCBLD2, DCD, DCHS2, DCK, DCP1A, DCTD, DCTN1, DCTN6, DCXR, DDB1, DDOST, DDX1, DDX10, DDX21, DDX24, DDX39B, DDX47, DDX49, DDX5, DDX50, DDX51, DDX52, DDX54, DDX56, DDX6, DDX60, DDX60L, DEK, DENND4A, DHFR, DHPS, DHRS3, DHX16, DHX29, DHX30, DHX32, DHX34, DHX38, DHX58, DHX8, DHX9, DIAPH1, DIAPH2, DLG3, DLG5, DNAJA1, DNAJB2, DNAJB6, DNAJB9, DNAJC11, DNAJC7, DNM2, DNTTIP1, DNTTIP2, DOCK1, DOCK5, DOCK6, DOCK7, DPM1, DPY19L1, DPYD, DPYSL2, DRAP1, DRG1, DSG2, DSP, DST, DTD1, DTX3L, DUSP14, DUSP4, DUSP5, DUSP6, DUT, DVL2, DYNC1H1, DYNC2I2, DYNLRB1, DYRK2, DYSF, EARS2, EBPL, ECE1, ECH1, ECHDC1, ECI2, ECPAS, ECT2, EEF1A1, EEF1AKMT2, EEF1D, EEF2, EFCAB11, EFNA5, EFR3A, EFTUD2, EHD1, EHD2, EHD4, EHF, EHMT1, EHMT2, EIF1B, EIF2A, EIF2AK1, EIF2AK2, EIF2B2, EIF2B4, EIF2B5, EIF3A, EIF3CL, EIF3D, EIF3E, EIF3H, EIF3I, EIF3K, EIF3L, EIF3M, EIF4A1, EIF4A2, EIF4A3, EIF4ENIF1, EIF4G1, EIF5A, EIF6, ELAC2, ELF3, ELMO1, ELOB, ELOVL1, ELOVL5, ELOVL7, ELP4, EMC1, EML2, ENC1, ENY2, EP300, EPC1, EPCAM, EPN2, EPPK1, EPS15, EPS8, EPS8L1, EPS8L2, ERAP2, ERBB2, ERBB3, ERBIN, ERH, ERP29, ESRP2, ESYT1, ESYT2, ETNK1, ETS2, EVPL, EXOC7, EXOSC10, EXOSC2, EXT2, EZR, FAF2, FAIM, FAM120A, FAM120B, FAM135A, FAM174C, FAM3C, FANCA, FANCD2, FANCI, FAR1, FARSA, FARSB, FASN, FAU, FBL, FBXL6, FBXO11, FBXO28, FBXO3, FBXO31, FBXO38, FBXW11, FDFT1, FDPS, FDX2, FEM1B, FEM1C, FGD3, FGFR4, FKBP4, FKBP9, FLII, FLNA, FLNB, FN1, FNBP1, FNDC3B, FNIP2, FOXC1, FOXK1, FOXL1, FOXO3, FRAS1, FRMD6, FRMD8, FRRS1, FTO, FTSJ1, FUS, FXR1, FYB1, FZD2, FZD7, G3BP2, GABARAP, GABRP, GALK2, GALNT18, GALNT3, GALNT6, GAMT, GAN, GANAB, GATA3, GATAD2A, GATD1, GBP3, GBP4, GCN1, GDE1, GEN1, GFPT1, GHITM, GINM1, GIPC1, GJA1, GLYR1, GMDS, GMPPA, GMPR, GMPS, GNA11, GNAI2, GNAI3, GNAS, GNB1, GNL3L, GOLGB1, GPAT3, GPD2, GPR39, GPRC5A, GPS1, GRB2, GRB7, GRHL2, GSDMB, GSDMD, GSKIP, GSN, GTF2B, GTF2H5, GTF2I, GTF2IRD1, GTPBP4, GUCY1B1, H1-3, H1-5, H2AC4, H2BC12, H4C1, HACD1, HACD3, HAGH, HAUS1, HAUS4, HBS1L, HCFC1, HCFC1R1, HCN3, HDAC1, HDAC2, HDAC8, HDLBP, HEATR5B, HELB, HELLS, HELZ2, HERC6, HERPUD1, HES1, HHAT, HIF1A, HIGD2A, HIP1R, HK1, HLA-A, HLA-B, HLA-C, HLA-DRB1, HLA-E, HLA-F, HLTF, HM13, HMCES, HMGCR, HNRNPA0, HNRNPA1, HNRNPA2B1, HNRNPA3, HNRNPCL2, HNRNPDL, HNRNPH3, HNRNPK, HNRNPL, HNRNPLL, HNRNPM, HNRNPUL1, HNRNPUL2, HOXD8, HPS3, HS2ST1, HSBP1, HSD17B10, HSD17B12, HSD17B4, HSD3B7, HSP90AA1, HSP90AB1, HSP90B1, HSPA14, HSPA1A, HSPA4, HSPA5, HSPA8, HSPB1, HSPBP1, HSPD1, HSPG2, HSPH1, HTT, HUWE1, ICAM1, ID1, IDH3A, IDO1, IER2, IER3IP1, IER5L, IFI16, IFI27, IFI35, IFI6, IFIH1, IFIT1, IFIT2, IFIT3, IFT38, IK, IL1RAP, IL32, ILK, ILKAP, INCENP, INF2, INO80C, INPP5B, INTS1, INTS11, INTS14, INTS8, IPO7, IQGAP1, IQSEC2, IREB2, IRF1, IRF2BP1, IRF3, IRF9, ISCU, ISG15, ISG20, ITGA3, ITGA6, ITGB1, ITGB3BP, ITGB4, ITM2A, ITPK1, ITPKC, ITPR3, IVNS1ABP, JAK1, JMJD8, JUNB, JUP, KANSL1, KANSL3, KAT2A, KCNJ15, KCNK5, KCNN4, KCTD10, KDELR2, KDELR3, KDM1A, KDM2A, KDM4C, KDM5B, KDM5C, KGD4, KHDC4, KHDRBS3, KHSRP, KIF18B, KIF1A, KIF1C, KIF20A, KIF22, KIF23, KIF2C, KIF3B, KIFBP, KLHDC7A, KLHL11, KLHL12, KLHL23, KLHL24, KLHL27, KMT5A, KMT5B, KNOP1, KPNA1, KPNA2, KPNA4, KPNA6, KPNB1, KRT18, KRT19, KRT7, L3MBTL3, LACTB2, LAD1, LAGE3, LAMA3, LAMA5, LAMB2, LAMB3, LAMC1, LAMC2, LAMTOR2, LAMTOR5, LANCL1, LARP4B, LARS1, LASP1, LATS1, LBR, LCN2, LCP1, LDHB, LGALS3, LGALS8, LITAF, LLGL2, LMAN1, LMAN2, LMBRD2, LMNA, LMNB1, LMTK2, LONP2, LPCAT2, LPIN1, LRIG2, LRIG3, LRP1, LRP5, LRP6, LRRC20, LRRC41, LRRC59, LRRC8E, LSG1, LSM14A, LSM14B, LSM3, LSM7, LSR, LTAP1, LTBR, LXN, LYPD1, LYST, MACC1, MACF1, MACROH2A1, MAD2L2, MAF1, MAFK, MAGED2, MAGEF1, MAGT1, MAN1B1, MAP1B, MAP2, MAP3K11, MAP4, MAPK1, MAPK9, MAPKAP1, MAPKAPK2, MASTL, MAT2A, MAU2, MBNL2, MBOAT7, MBP, MBTPS1, MCCC2, MCL1, MCM2, MCM3, MCM3AP, MCM5, MCM6, MDC1, MDN1, MED12, MED19, MED20, MED24, MELK, MELTF, MET, METTL13, MGAM2, MGRN1, MGST1, MGST3, MID1, MID1IP1, MIDN, MISP, MITD1, MKLN1, MLH1, MLKL, MLPH, MLX, MMP7, MOAP1, MOB1B, MOCOS, MON1A, MON2, MORF4L1, MORF4L2, MOV10, MPC1, MPDU1, MPHOSPH8, MRGBP, MROH1, MROH6, MRPL18, MRPL2, MRPL37, MRPS17, MRPS30, MRPS7, MRRF, MRTFA, MSH2, MSH6, MST1R, MT-CO2, MTA2, MTCH1, MTCH2, MTCL2, MTDH, MTHFD1, MTHFD2, MTM1, MTMR12, MTNAP1, MTR, MTREX, MTX1, MVD, MX1, MX2, MXD1, MYADM, MYC, MYD88, MYEF2, MYH9, MYL12B, MYL6, MYO10, MYO18A, MYO1B, MYO1C, MYO1D, MYO1E, MYO1G, MYO6, MYOF, MZT2B, NAA38, NACA, NACC1, NAPA, NASP, NAT10, NBEAL2, NCAPD2, NCAPD3, NCBP2, NCEH1, NCOA7, NCOR2, NCSTN, NDUFA11, NDUFB10, NDUFB5, NDUFC2, NDUFS1, NDUFS5, NEDD8, NEDD9, NEK4, NEMF, NET1, NF1, NFAT5, NFE2L1, NFE2L2, NFE2L3, NFIX, NFKB1, NGDN, NHSL3, NKRF, NLRP2, NMS, NMT1, NMUR2, NNMT, NOB1, NOC4L, NOL11, NOL8, NOL9, NOMO2, NOMO3, NONO, NOP16, NOP2, NOP9, NPAS2, NPC1L1, NPHP3, NPHP4, NPM1, NPTN, NR2C2, NRDC, NSL1, NT5C2, NTHL1, NUB1, NUCLEOLIN, NUDCD1, NUDT12, NUDT4, NUFIP2, NUMA1, NUMB, NUP107, NUP35, NUP42, NUP54, NUP58, NUS1, OAF, OAS1, OAS2, OASL, OAZ1, OAZ2, OBSL1, OCLN, ODAM, OFD1, OGA, OGFOD2, OGFR, OGT, OLFM2, OPA1, OPN3, OR2G3, ORC2, ORC5, ORMDL2, ORMDL3, OS9, OSBP2, OSBPL11, OSBPL2, OSGIN2, OSMR, OTOA, OTUD5, P3H4, P4HB, PA2G4, PACS1, PACSIN2, PAIP1, PAK4, PALS1, PAPSS1, PARD3B, PARN, PARP10, PARP12, PARP14, PARP4, PATJ, PATL1, PAWR, PBK, PBRM1, PCBP1, PCDHGC3, PCM1, PCMT1, PCNX1, PCYT2, PDCD6, PDGFB, PDIA4, PDIA5, PDIA6, PDLIM5, PDXDC1, PDXK, PDZK1IP1, PEA15, PEG10, PER1, PEX3, PEX5, PFDN1, PFDN4, PFKFB3, PGAP3, PGM3, PHB1, PHB2, PHGDH, PHIP, PHKA2, PHLPP1, PI4KA, PIAS2, PICK1, PIEZO1, PIGK, PIGM, PIGO, PIGS, PIGT, PIGU, PIK3AP1, PIK3C2A, PIK3R1, PIM1, PIP5K1A, PITHD1, PKM, PKN2, PKP3, PLAA, PLCG2, PLD2, PLEC, PLEKHA5, PLEKHB2, PLEKHG2, PLEKHO1, PLOD1, PLOD2, PLP2, PLS1, PLS3, PLSCR1, PLXNB2, PM20D2, PMEPA1, PML, PNKP, PNP, PNPLA2, PNPLA6, PNPT1, POC5, POGZ, POLDIP3, POLE, POLR1A, POLR1H, POLR2A, POLR2C, POLR2D, POLR2H, POLR2I, POLR3A, POLRMT, PPAN, PPIA, PPL, PPM1D, PPP1CA, PPP1CB, PPP1R12A, PPP1R13L, PPP1R16B, PPP1R3F, PPP2R1A, PPP2R2A, PPP2R5C, PPP4C, PPP5C, PQBP1, PRC1, PRDX1, PRDX2, PRELID1, PRELID3B, PREP, PRKCG, PRKCI, PRKDC, PRKRA, PRKRIP1, PRMT1, PRMT2IP, PRPF19, PRPF31, PRPF6, PRPF8, PRPS2, PRR12, PRR14, PRRC2C, PSMA4, PSMB10, PSMB2, PSMB3, PSMB4, PSMB8, PSMB9, PSMC1, PSMC3, PSMC4, PSMD12, PSMD13, PSMD2, PSMD3, PSMD7, PSMD8, PSME1, PSME2, PSME3, PSMG2, PSPC1, PTBP1, PTBP3, PTGES2, PTGFRN, PTGR1, PTK2, PTK7, PTMA, PTP4A2, PTPN12, PTPN14, PTPN18, PTPN23, PTPN5, PTPRK, PUM1, QNG1, QSER1, RAB11A, RAB11FIP1, RAB25, RAB35, RABGAP1L, RABGGTB, RACK1, RAD1, RAD21, RAD50, RAD51, RAI14, RALGAPB, RALY, RAN, RANBP2, RAPGEF5, RARRES1, RASA1, RASAL2, RASGEF1B, RASSF6, RB1, RBBP4, RBBP7, RBCK1, RBFOX3, RBL2, RBM12, RBM19, RBM22, RBM3, RBM4, RBM43, RBM7, RBPMS, RCN2, RELA, RELCH, RELL1, RFC5, RGPD3, RHOBTB1, RHOBTB3, RHOC, RHOD, RIGI, RIOK2, RLF, RMC1, RMI1, RNASE1, RNASEH2C, RNF103, RNF111, RNF114, RNF145, RNF181, RNF20, RNF213, RNF34, RNF4, RNF40, RNF5, RNFT1, ROBO2, RPF1, RPL10, RPL13, RPL13A, RPL15, RPL17, RPL18, RPL19, RPL21, RPL22L1, RPL23, RPL23A, RPL24, RPL26, RPL27, RPL28, RPL3, RPL30, RPL31, RPL35, RPL5, RPL6, RPL7, RPL8, RPLP2, RPN1, RPN2, RPP21, RPS11, RPS14, RPS16, RPS17, RPS18, RPS19, RPS19BP1, RPS21, RPS26, RPS29, RPS3, RPS3A, RPS4X, RPS4Y1, RPS5, RPS6KA1, RPS6KA3, RPS7, RPS9, RPSA, RPTOR, RRAGB, RRM1, RRN3, RSAD2, RSPH3, RSU1, RTCB, RTKN2, RTL6, RTL8C, RTN4, RTRAF, RUFY1, RUVBL1, RUVBL2, SAA1, SAA2, SAAL1, SACK1D, SACK1H, SAFB, SAMD9, SAP30BP, SAR1A, SAR1B, SARAF, SART1, SAT1, SAV1, SBF1, SBF2, SBK1, SBNO1, SCAF11, SCAF4, SCAI, SCAMP2, SCAMP3, SCAND1, SCD, SCNN1A, SCRIB, SDAD1, SDC4, SDCBP, SEC11C, SEC14L5, SEC22A, SEC31A, SEC61A1, SEC62, SEL1L, SEL1L3, SELENOH, SELENON, SELENOO, SELENOS, SEMA6A, SEMA7A, SENP5, SERPINH1, SESTD1, SETD2, SETD5, SF3A1, SF3B1, SF3B3, SF3B5, SFPQ, SFT2D1, SFXN1, SFXN3, SGCE, SH3BGRL3, SH3BP1, SHARPIN, SHISA5, SHKBP1, SHMT2, SHPK, SIGMAR1, SIMC1, SIN3A, SKAP2, SKP1, SLC11A2, SLC12A2, SLC16A1, SLC16A8, SLC1A1, SLC25A3, SLC25A45, SLC25A5, SLC26A6, SLC2A1, SLC2A12, SLC2A6, SLC33A1, SLC35B1, SLC35B2, SLC38A6, SLC39A6, SLC4A1AP, SLC52A2, SLC67A1, SLC7A11, SLC9A7, SLFN5, SMAD2, SMARCD1, SMARCE1, SMC1A, SMC2, SMC3, SMC4, SMC5, SMC6, SMCHD1, SMG1, SMG5, SMIM15, SMPD4, SMS, SNAP29, SNAP47, SNAPC1, SND1, SNRNP200, SNRNP40, SNRPB2, SNRPC, SNRPD3, SNX12, SNX14, SNX18, SNX3, SNX4, SNX6, SNX7, SOAT1, SOX4, SOX9, SP140L, SPAG9, SPATC1L, SPATS2L, SPCS2, SPDL1, SPG21, SPICE1, SPIN4, SPINT2, SPOP, SPPL3, SPTAN1, SPTBN1, SPTBN2, SPTLC2, SPTY2D1, SREBF1, SREBF2, SRP54, SRPX2, SRRD, SRRM1, SRSF9, SS18L2, SSR1, SSR4, ST13, ST14, ST3GAL1, STAG2, STARD7, STAT1, STAT2, STAT3, STAT6, STAU1, STIL, STK39, STK4, STMN1, STOM, STRN4, STT3A, STT3B, STYX, SUCO, SUGP2, SUN2, SUPT16H, SUPT4H1, SUPT7L, SVIL, SYMPK, SYNE2, SYNRG, SYVN1, TAF11, TAF9, TAGLN2, TANC1, TAP2, TAPBP, TAX1BP3, TBC1D15, TBC1D20, TBC1D7, TBCB, TBCD, TBK1, TCEA1, TCEAL9, TCF7, TCF7L2, TCN1, TCOF1, TCP1, TCTN1, TDRD7, TENT2, TFG, TGFB1, TGFB2, TGFBI, TGIF1, TGS1, TIA1, TIAL1, TIMM17A, TIMM17B, TIMM21, TIMMDC1, TIMP2, TIMP3, TINAGL1, TIPARP, TLCD1, TLN1, TMBIM6, TMCO1, TMED2, TMED3, TMED9, TMEM128, TMEM141, TMEM147, TMEM154, TMEM209, TMEM213, TMEM25, TMEM263, TMEM35B, TMEM87B, TMPPE, TMSB10, TMSB4X, TMX1, TMX3, TNFAIP1, TNFRSF10D, TNFSF10, TNIK, TNPO1, TOMM70, TOP2A, TOP2B, TOP3B, TOPORS, TOR1AIP1, TOR1AIP2, TOR3A, TOX3, TP53, TPM4, TPR, TPX2, TRA2B, TRABD, TRAK1, TRAM1, TRANK1, TRAP1, TRAPPC1, TRAPPC2L, TRAPPC3, TRAPPC5, TRAPPC6A, TRAPPC9, TRHDE, TRIM11, TRIM16, TRIM24, TRIM25, TRIM26, TRIM27, TRIM28, TRIOBP, TRIP11, TRIP12, TRNAU1AP, TRPC4AP, TRPV4, TRRAP, TSC2, TSG101, TSR3, TTC1, TTC27, TTI1, TTI2, TTL, TTLL4, TTYH3, TUBA1B, TUBA1C, TUBB, TUBG1, TUT4, TXLNA, TXNIP, TXNRD1, TYMS, U2SURP, UBA1, UBA2, UBA3, UBASH3B, UBB, UBD, UBE2D3, UBE2E1, UBE2G1, UBE2H, UBE2K, UBE2L6, UBE2M, UBE2R2, UBE2S, UBE2T, UBE3C, UBL7, UBR4, UBR5, UCHL5, UFD1, UGGT1, UGT1A9, UNC119B, UNC13D, URB1, URB2, UROD, USP13, USP19, USP24, USP28, USP30, USP33, USP34, USP4, USP47, USP7, USP9Y, UTP18, UTP20, UTP4, UTRN, VARS1, VASP, VILL, VIM, VMA22, VPS13C, VPS26A, VPS33A, VPS37B, VPS39, VPS41, VPS4B, VPS51, VPS53, VRK1, VWA7, WASF2, WASHC1, WASHC4, WASHC5, WBP2, WDHD1, WDR1, WDR11, WDR12, WDR24, WDR36, WDR48, WDR54, WDR75, WDR82, WIPF2, WIPF3, WIZ, XAB2, XPO1, XPO5, XPO6, XRCC5, XRN1, XRN2, YARS2, YKT6, YME1L1, YTHDF2, YWHAG, ZBTB3, ZBTB33, ZBTB48, ZBTB7A, ZC3H14, ZC3HAV1, ZER1, ZFAND3, ZFAND5, ZFP36, ZFP36L1, ZFR, ZFYVE16, ZFYVE21, ZMIZ2, ZMYM2, ZMYM4, ZMYND11, ZNF12, ZNF195, ZNF254, ZNF292, ZNF526, ZNF580, ZNF593, ZNF724, ZNFX1, ZNHIT3, ZZZ3
Column: mmc1.xlsx-Table_3-Gene
Caption: Supplementary File 1

Genes (133): ACTG1, ACTN4, ACTR1A, ACVR1, ADCY5, ALB, ALDOC, ANK3, ANKRD11, AP3M1, ARFGEF1, ASAP2, ASF1A, BICD1, BMS1, BTF3L4, BTG2, BTRC, CAB39, CBX1, CCT6B, CCZ1, CDH10, CDK12, CELF1, CHCHD2, CHMP4B, CIRBP, CLTCL1, COL14A1, COPG2, CREBBP, CRK, CSNK1A1L, DUSP1, DYRK4, EHD3, EHD4, EIF1, EIF3C, EIF4A1, EIF4A2, EIF5AL1, EPPK1, FBLL1, FLG2, FNIP1, GMPR2, GNAZ, GPAT4, GRHL1, GSN, HACD2, HDAC2, HFE, HLA-A, HLA-B, HLA-DRB4, HNRNPA1L2, IFIT5, ITIH4, JUP, KAT2B, KDM5D, KIF1A, KIF2A, KRT1, KRT13, KRT14, KRT16, KRT17, KRT19, KRT23, KRT7, KRT8, MAGED1, MOB1A, MTA3, MTMR2, MX1, MYH10, MYL12A, MYO1A, MYO1D, MZT2A, NAPB, NPEPPS, NR2C1, OLFM1, OR6C2, PARP15, PFKFB2, PHKA1, PIM3, PLS1, PLS3, PLSCR2, PRDX1, PRDX4, PRKCA, PRKCZ, PRMT8, PTP4A1, RAB11B, RAB1B, RBAK, RBBP7, RPL10L, RPL26L1, RPL3L, RRAGA, SAR1B, SEC14L1, SEC61A2, SNRPA, SPIN1, SPOPL, SPTLC3, SYNGR2, TAF9B, THBS1, TMEM183A, TOP2A, TRA2A, TRIM33, TUBG2, UBA2, UBE3B, UGGT2, USP9X, YWHAH, ZFHX4, ZMIZ1
Column: mmc1.xlsx-Table_3-Mapped_Genes
Caption: Supplementary File 1

Genes (685): ABCB1, ABCE1, ABI3BP, ACLY, ACO1, ACOX1, ACTB, ACTG1, ACTL6A, ACTN1, ACTN4, ADAM10, ADAM28, ADAMTS1, ADCY7, ADCY8, ADGRF1, ADGRG1, ADGRG6, ADGRL2, ADPGK, AFDN, AFF4, AGRN, AHNAK, AHNAK2, AHSA1, AIFM1, AIMP2, AIRE, AKR1B1, ALDH1A2, ALDH3B1, ALDOA, ALMS1, ALPP, ANK3, ANOS1, ANXA1, ANXA2, ANXA3, ANXA4, ANXA5, ANXA6, AP2M1, APLP2, APOB, APP, APRT, AREG, ARF3, ARHGAP33, ARPC1A, ARPC4, ARRDC1, ARRDC3, ATIC, ATOX1, ATP11B, ATP13A2, ATP1A1, ATP2A2, ATP2B1, ATP2C1, ATP6V0D1, ATP9A, B2M, B4GALT4, BACE2, BCAM, BMPR2, BPIFB1, C3, C5orf15, CA12, CACNA1E, CACYBP, CALCOCO1, CALR, CANX, CAP1, CAPN2, CAPZA1, CAST, CCDC134, CCN2, CCPG1, CCT2, CCT7, CD2AP, CD44, CD46, CD55, CD74, CDC37, CDC42BPB, CDCP1, CDH1, CDH2, CDH3, CDSN, CDV3, CECR2, CEMIP, CEMIP2, CES4A, CFB, CLDN10, CLIC1, CLIP1, CLSTN1, CLSTN3, CLTC, CLU, CNDP2, COL12A1, COL18A1, COL1A1, COL22A1, COL4A1, CPD, CPE, CPNE1, CRIP2, CRMP1, CSN3, CTNNA1, CTNND1, CTPS2, CTSC, CTSD, CTSS, CTSV, CTTN, CYB5R3, DAAM1, DAG1, DBN1, DCD, DECR1, DIP2B, DNAH12, DNAJA3, DNAJB1, DNAJB11, DNAJC10, DNAJC5B, DPYSL2, DSC2, DSG1, DSG2, DSP, DUSP3, DYNC1H1, DYNLL1, DYNLL2, ECE1, EEF1A1, EEF1A2, EEF1G, EEF2, EFCAB14, EFEMP1, EFTUD2, EGFR, EIF2S1, EIF3D, EIF3I, EIF4G1, EIF5B, ENAH, ENO1, ENPP5, ENY2, EPB41L2, EPCAM, EPHA2, EPHA3, ERBB2, ERBB3, ERBIN, ERGIC1, ERLIN2, EZR, F11R, F3, FADD, FAM234A, FAM90A1, FASN, FAT1, FAT4, FGFR3, FGFR4, FLG, FLG2, FLNA, FLNB, FN1, FRAS1, FREM2, FRK, FRMD4B, FSTL1, FTL, FURIN, FXN, GABARAPL1, GABARAPL2, GABRP, GAPDH, GATM, GDI1, GINM1, GLB1, GLG1, GLI1, GLUD1, GMDS, GNAS, GNB1, GNB2, GNL1, GOLIM4, GOLM1, GPC1, GPC4, GPI, GRB7, GSDMA, GSN, GSS, GSTP1, GTPBP1, GYG1, H1-1, H1-2, H1-3, H1-4, H1-5, H1-8, H2BC17, H4C1, HADHA, HEBP1, HEXA, HGS, HK1, HLA-A, HLA-B, HLA-C, HLA-DPA1, HLA-DPB1, HLA-DRA, HLA-DRB1, HLA-G, HMGA1, HMGN1, HNRNPA2B1, HNRNPC, HNRNPR, HNRNPU, HS3ST1, HS3ST6, HSD17B10, HSP90AA1, HSP90B1, HSPA13, HSPA1A, HSPA4, HSPA5, HSPA8, HSPD1, HSPG2, HSPH1, HUWE1, HYOU1, IFI35, IFITM1, IGF2R, IGFBP3, IGFBP7, IGSF8, IL6ST, IMPA1, IMPDH2, INSR, IQGAP1, IST1, ITCH, ITGA2, ITGA3, ITGA5, ITGA6, ITGB1, ITGB4, ITGB8, ITM2B, ITPA, JUP, KANSL3, KCNJ16, KIAA0319L, KIDINS220, KIF3B, KIF5B, KIRREL1, KLK6, KRT1, KRT17, KRT18, KRT19, KRT8, KRT9, L1CAM, LAD1, LAMA3, LAMA4, LAMA5, LAMB1, LAMB2, LAMB3, LAMC1, LAMC2, LAMP2, LDHA, LDLR, LEPROT, LGALS3, LGALS7, LGMN, LIF, LIPH, LMAN1, LNPEP, LPP, LRIG1, LRP1, LRP10, LRP12, LRP5, LRP6, LRRFIP1, LRRN1, LRRN2, LTBP1, LTBR, LY75, MAN2B2, MANSC1, MAP1B, MAP1LC3B2, MAP2K1, MARCKS, MAT2B, MCAM, MCM3AP, MET, METAP1, MFSD1, MGAM2, MGAT5, MICB, MLF1, MMUT, MRPL30, MRPL54, MTCH1, MTREX, MUC5AC, MVB12A, MVP, MYADM, MYBPC2, MYDGF, MYH10, MYH14, MYH9, MYL2, MYO1C, MYOF, MYRF, NAPA, NBR1, NCAM1, NCSTN, NDFIP1, NDST2, NECTIN3, NECTIN4, NEDD4L, NES, NEU1, NFX1, NHERF1, NID1, NIPSNAP1, NKX6-2, NNMT, NOLC1, NOP10, NOP2, NOTCH2, NPLOC4, NRAS, NRDE2, NRG1, NSF, NT5E, NTAN1, NUCB1, NUCLEOLIN, NUP210, OCLN, OLFM4, OSMR, P4HB, PAF1, PAM, PARP4, PCBD1, PCDH1, PCDHA11, PCDHA4, PCDHGB4, PCDHGC3, PCM1, PCNX3, PCSK1N, PCSK9, PDCD5, PDCD6IP, PDGFB, PDIA3, PDIA4, PDIA6, PDLIM7, PEBP1, PECAM1, PFKP, PFN1, PFN2, PGK1, PHB1, PIK3IP1, PIK3R4, PIP4P2, PKM, PKP3, PLAT, PLEC, PLEK2, PLEKHA7, PLXDC2, PLXNA1, PLXNB2, PMEPA1, POFUT1, POLB, POLR2M, PON2, PPIH, PPM1B, PPP1CB, PPP1R12B, PPP2R1A, PPP2R2A, PPP4C, PRDX1, PRDX2, PRKACA, PRKCSH, PROM1, PRR22, PRSS12, PSAP, PSMA1, PSMA3, PSMA4, PSMB8, PSMD10, PSMD11, PSMD4, PTGFRN, PTK7, PTPN23, PTPRB, PTPRF, PTPRK, PTPRN2, PTPRS, PXN, PYGB, QSOX1, RAB11A, RAB21, RAB22A, RAB25, RAB5C, RAB7A, RALY, RAN, RANGAP1, RAP1A, RAP2B, RAPH1, RARRES1, RETREG2, RNF128, RNF13, ROBO1, ROR1, RP2, RPL12, RPL15, RPL17, RPL21, RPL23A, RPL28, RPL29, RPL30, RPL31, RPL35, RPL35A, RPL6, RPLP0, RPN1, RPS10, RPS11, RPS16, RPS18, RPS19, RPS2, RPS21, RPS29, RPS3, RPS3A, RPS5, RUVBL1, RYR2, S100A10, S100A11, S100A6, SCAMP2, SCAMP3, SCARB2, SCP2, SDC3, SDCBP, SDF4, SEMA3C, SEMA7A, SERINC3, SERPINA3, SERPINB1, SFN, SGPP2, SH2B1, SH3BGRL3, SHANK2, SHC1, SIRPA, SKIC8, SLC12A2, SLC12A9, SLC20A2, SLC2A1, SLC2A12, SLC34A2, SLC3A2, SLC7A11, SLC9A1, SLK, SMAGP, SND1, SNX3, SORT1, SPAG17, SPAG4, SPAG9, SPOCK2, SPP1, SPPL2A, SPRY2, SPTBN1, SQOR, SRGAP1, SRGAP2, SSBP1, ST13, ST14, ST3GAL1, STAM2, STARD3, STEAP2, STEAP3, STIP1, STK39, STOML1, STX6, STX7, STXBP4, SUCLG2, SULF2, SVIL, SYNGR2, TACC1, TACSTD2, TANC1, TARS1, TAX1BP1, TCN1, TCN2, TFG, TFRC, TGFBI, TGM2, THBS1, TIMM50, TIMP3, TJP2, TKFC, TKT, TLN1, TMBIM1, TMC5, TMEM132A, TMEM171, TMEM51, TMEM59, TMF1, TMSB10, TMSB4X, TMX3, TNFRSF21, TNFSF10, TNIP1, TPD52L2, TPI1, TRAF2, TSNAX, TSPAN13, TSPAN31, TTC1, TTN, TTYH3, TWF2, TXNRD1, TYMP, UBB, UBE2D2, UFC1, UGDH, UGGT1, UQCRC2, USP30, USP38, USP8, VASN, VASP, VAT1, VCL, VCP, VDAC1, VDAC2, VIM, VPS13C, VPS37A, VSIR, WNT7B, WWP2, XPR1, YARS1, YBX1, YBX3, YWHAB, YWHAG, YWHAQ, YWHAZ, ZC3HAV1, ZDHHC5, ZDHHC8, ZFP91, ZNF566, ZNF628
Column: mmc1.xlsx-Table_4-Gene
Caption: Supplementary File 1

Genes (38): ABCB4, ACTN2, ALPG, CBS, CPE, ERLIN1, FGFR3, FGFR4, GDI2, GNB2, GPI, HBA1, HLA-A, HLA-B, HLA-C, HLA-DRB3, HSP90AB1, HSPA1B, HSPA2, IMPDH1, KRT10, KRT19, KRT8, KRT9, LDHAL6A, MAP1LC3B, NAPB, NME2, PCDHGB5, PPM1A, PRKACB, PTPRD, RAB11B, RAB5B, RAP1B, SYNCRIP, TMSB4Y, VDAC2
Column: mmc1.xlsx-Table_4-Mapped_Genes
Caption: Supplementary File 1

Genes (992): ABCA2, ABCA7, ABCC1, ACAA2, ACE, ACE2, ACHE, ACLY, ACP2, ACP3, ACTB, ACTG1, ACTN4, ACVR1, ADAM10, ADAM15, ADAM17, ADAM28, ADAM8, ADAM9, ADAMTS15, ADGRA3, ADGRF1, ADGRF4, ADGRG1, ADGRG6, ADGRL1, ADGRL2, ADK, AGA, AGRN, AHNAK, AK2, ALCAM, ALDH3A2, ALG12, ALG9, AMIGO2, ANO6, ANTXR1, ANXA1, ANXA4, ANXA6, APLP2, APMAP, APOL1, APP, APPL1, AREG, ARSB, ARSD, ARSK, ARSL, ASAH1, ASPH, ATF6, ATF6B, ATM, ATP1B1, ATP1B3, ATP2C1, ATP5F1B, ATP6AP1, ATP6V0A1, ATP6V0A2, ATRN, AXL, AZGP1, B3GALNT1, B3GALT5, B3GLCT, B3GNT2, B3GNT3, B4GALT3, B4GALT5, BABAM2, BCAM, BCHE, BMP1, BPIFB1, BPNT2, BSCL2, BSG, BST1, BST2, BTD, BTN2A1, BZW2, C1GALT1C1, C1RL, C1orf159, C3, CA12, CACNA2D1, CACNG6, CADM4, CALM1, CALR, CALU, CAND1, CANT1, CANX, CASD1, CAST, CAT, CCDC134, CD109, CD151, CD164, CD180, CD274, CD276, CD302, CD38, CD40, CD44, CD46, CD47, CD55, CD58, CD59, CD63, CD68, CD74, CD82, CD9, CDC50A, CDC50B, CDCP1, CDH2, CDH3, CDH6, CDS2, CEACAM1, CEACAM5, CEACAM6, CELSR1, CELSR3, CEMIP, CEMIP2, CERCAM, CERS2, CERS4, CERS5, CERS6, CFH, CFI, CHD2, CHPF2, CHRNA1, CHST12, CHST14, CHST3, CHST4, CHST6, CHST7, CHST9, CHSY3, CKAP4, CLCN2, CLCN3, CLDND1, CLIC1, CLN5, CLPTM1, CLPTM1L, CLSTN2, CLTC, CLU, CNNM2, CNNM3, CNNM4, CNPY2, CNPY3, CNTNAP1, COL12A1, COL14A1, COL18A1, COL22A1, COL6A1, COL6A2, COL7A1, COLGALT1, COLGALT2, COPS6, CP, CPD, CPM, CPQ, CPVL, CREB3, CREG1, CRELD1, CRELD2, CRIM1, CRTAP, CRYZ, CSE1L, CSGALNACT1, CST6, CTBS, CTSA, CTSB, CTSC, CTSD, CTSF, CTSH, CTSL, CTSV, CUTA, CXADR, DAG1, DCBLD1, DCBLD2, DDX6, DGCR2, DMXL1, DNAJA2, DNAJB11, DNASE1L1, DNASE2, DPP4, DPP7, DSC2, DSC3, DSG1, DSG2, DSG3, ECE1, EDEM1, EDEM3, EEF1D, EFCAB14, EFNA1, EFNA4, EFNA5, EFNB1, EFNB2, EGFR, EIF2A, EIF2AK3, EIF3B, EIF3I, ELAPOR2, ELAVL1, ELOVL4, EMB, EMC1, EMC10, ENDOD1, ENO1, ENPP1, ENPP4, ENPP5, ENTPD3, ENTPD5, EOGT, EPCAM, EPDR1, EPHA2, EPHA3, EPHB2, EPHB4, EPN2, ERAP1, ERAP2, ERBB2, ERBB3, ERBIN, ERGIC2, ERLEC1, ERLIN1, ERLIN2, ERMP1, ERN1, ERO1A, ERO1B, ERVMER34-1, ETFB, EXT1, EXT2, EXTL3, F11R, F2R, F3, FAM174A, FAM20B, FAM20C, FAM234A, FAM234B, FAS, FAT1, FBLN1, FCGRT, FGFR3, FGFR4, FHL2, FICD, FKBP10, FKBP14, FKBP7, FKBP9, FKRP, FLNA, FLNB, FLRT3, FN1, FOLR1, FOXRED2, FRAS1, FREM2, FRRS1, FSTL1, FSTL3, FUCA1, FUCA2, FURIN, FUS, FUT3, FUT4, GAA, GABRP, GALC, GALNS, GALNT1, GALNT10, GALNT3, GALNT4, GALNT5, GANAB, GAPDH, GBA1, GCNT1, GDE1, GDF15, GGCX, GGH, GGT1, GGT7, GINM1, GLA, GLB1, GLB1L, GLG1, GLMP, GLP1R, GLRB, GLT8D1, GNB2, GNPTAB, GNPTG, GNS, GOLIM4, GOLM1, GOLM2, GOT2, GPC1, GPI, GPR107, GPR108, GPR37, GRIK2, GRN, GSTP1, GUSB, GXYLT1, H6PD, HADHB, HEXA, HEXB, HFE, HGSNAT, HIBCH, HLA-A, HLA-B, HLA-C, HLA-DMB, HLA-DPA1, HLA-DPB1, HLA-DQA1, HLA-DQB1, HLA-DQB2, HLA-DRA, HLA-DRB1, HLA-DRB3, HLA-E, HNRNPA1, HNRNPA2B1, HNRNPD, HNRNPK, HNRNPL, HNRNPU, HNRNPUL2, HPSE, HPX, HS2ST1, HS3ST1, HS6ST2, HSP90B1, HSPA13, HSPA4, HSPA5, HSPA8, HSPA9, HSPD1, HSPG2, HYAL2, HYOU1, IARS1, ICAM1, ICAM2, IDS, IDUA, IFI30, IFNAR2, IGF1R, IGF2R, IGFBP3, IGSF3, IGSF8, IKBIP, IL13RA1, IL17RA, IL17RB, IL1RAP, IL4I1, IL4R, IL6ST, ILF3, ILKAP, INSR, IQGAP1, ITFG1, ITGA1, ITGA2, ITGA3, ITGA5, ITGA6, ITGA7, ITGAV, ITGB1, ITGB2, ITGB4, ITGB5, ITGB6, ITGB8, ITM2B, ITPRIP, JAG1, JKAMP, KHSRP, KIAA0319, KIAA0319L, KIRREL1, KLK11, KLK6, KNL1, KRT1, KRT17, KRT18, KRT19, KRT8, KRT82, L1CAM, LAMA3, LAMA4, LAMA5, LAMB1, LAMB2, LAMB3, LAMC1, LAMC2, LAMP1, LAMP2, LAMP3, LCN2, LDHB, LDLR, LEMD2, LEMD3, LFNG, LGALS3BP, LGMN, LGR4, LIF, LIFR, LIPA, LIPG, LMAN2, LMAN2L, LMF2, LNPEP, LOX, LRFN3, LRG1, LRIG3, LRP1, LRP10, LRP11, LRP12, LRP5, LRP6, LRP8, LRPAP1, LRRC8A, LRRC8E, LRRN1, LSM4, LTBP1, LTBP2, LTBP3, LY75, LYPD3, M6PR, MACF1, MAN2A1, MAN2A2, MAN2B1, MAN2B2, MANBA, MARCKS, MARCKSL1, MAT2A, MAVS, MBP, MBTPS1, MBTPS2, MCAM, MCOLN1, MCPH1, MDGA1, MDH2, MEGF8, MEGF9, MELTF, MERTK, MET, METTL9, MFAP3, MFAP3L, MFGE8, MFSD6, MGAT3, MGAT4B, MIA3, MICA, MICB, MIEN1, MILR1, MINPP1, MLLT1, MME, MMP15, MOXD1, MPZL1, MPZL2, MRC2, MRPL1, MSMO1, MST1R, MTDH, MUC5AC, MYH9, MYORG, MYRF, NAAA, NAALADL2, NACA, NAGA, NAGLU, NAGPA, NAP1L1, NASP, NBL1, NCAM1, NCEH1, NCLN, NCOA6, NCSTN, NDST1, NDST2, NDUFS1, NECTIN1, NECTIN2, NECTIN3, NECTIN4, NEGR1, NEMP1, NEO1, NEU1, NFE2L3, NHLRC3, NLRC4, NMUR2, NONO, NOTCH1, NOTCH3, NPC1, NPC1L1, NPC2, NPTN, NPTXR, NRCAM, NRP1, NSDHL, NT5E, NUCB1, NUCLEOLIN, NUP210, OGFOD3, OLFM2, OLFM4, OSMR, OSTM1, P2RX4, P3H1, P3H4, P4HA1, P4HA2, P4HB, P4HTM, PACC1, PAM, PBXIP1, PCDH1, PCDHAC2, PCDHB14, PCDHGA9, PCDHGB4, PCDHGB6, PCDHGB7, PCDHGC3, PCNX1, PCSK7, PCSK9, PCYOX1, PDGFB, PDGFRL, PDIA3, PDIA4, PDIA6, PDLIM1, PDLIM7, PEX13, PEX14, PFKP, PGAP3, PGAP6, PGRMC1, PHB1, PIEZO1, PIGN, PIGR, PIGS, PIGT, PIK3IP1, PIP, PKD2, PKHD1, PKM, PKN2, PLA2G15, PLAT, PLAU, PLAUR, PLBD1, PLBD2, PLD3, PLOD1, PLOD2, PLOD3, PLPP1, PLPP2, PLXDC2, PLXNA1, PLXNA3, PLXNB1, PLXNB2, PLXNB3, PLXND1, PMEPA1, PNPT1, PODXL, PODXL2, POFUT1, POFUT2, POFUT3, POFUT4, POGLUT1, POGLUT2, POGLUT3, POLR1F, POMGNT2, POMK, PON2, PON3, PPA1, PPIA, PPIB, PPIC, PPM1L, PPT1, PPT2, PRCP, PRDX3, PRDX4, PRKCSH, PRNP, PROM1, PRPF19, PRRC2C, PRSS1, PRSS22, PRSS23, PSAP, PSG4, PSIP1, PTBP1, PTDSS2, PTGES3, PTGFRN, PTGS2, PTK7, PTPRB, PTPRF, PTPRH, PTPRJ, PTPRK, PTPRM, PTPRS, PTPRU, PTPRZ1, PTTG1IP, PVR, PXYLP1, PYGB, QPCT, QSOX1, QSOX2, RAB11A, RAB21, RANBP2, RARRES1, RCN1, RCN2, RDH11, RHBDF2, RIDA, RNASE1, RNASET2, RNF13, RNF149, ROBO1, ROR1, RPL3, RPN1, RPN2, RPS15, RPS18, RPS3A, RPS7, RTN4R, RXYLT1, S100A11, SARNP, SCAP, SCARB1, SCARB2, SCPEP1, SDK1, SEL1L, SEL1L3, SELENON, SELL, SEMA3C, SEMA3E, SEMA4B, SEMA4C, SEMA4D, SEMA4G, SEMA7A, SERINC3, SERPINA1, SERPINA3, SERPINA4, SERPINA5, SERPINE1, SERPINE2, SERPINF1, SERPING1, SERPINI1, SET, SEZ6L2, SFTA2, SGCE, SGSH, SIAE, SIDT2, SIL1, SIRPA, SLC11A2, SLC12A2, SLC12A4, SLC12A7, SLC12A9, SLC15A4, SLC1A1, SLC1A5, SLC22A3, SLC25A24, SLC26A2, SLC28A3, SLC29A1, SLC2A1, SLC2A13, SLC39A10, SLC39A14, SLC39A6, SLC3A2, SLC44A1, SLC44A2, SLC46A1, SLC4A7, SLC5A1, SLC6A14, SLC6A8, SLC7A1, SLC9A7, SLC9D1, SLCO3A1, SLCO4A1, SLCO4C1, SMPD1, SMPDL3A, SMPDL3B, SOD3, SORT1, SOSTDC1, SPCS3, SPINT2, SPOCK2, SPPL2A, SPRING1, SRC, SRSF3, SSR1, SSR2, ST14, ST3GAL1, ST3GAL4, ST3GAL6, ST6GALNAC1, ST6GALNAC2, STIM1, STIM2, STOML2, STS, STT3A, STT3B, SUCO, SULF2, SUMF1, SUMF2, SUN2, SUSD1, SYNCRIP, SYPL1, SYT13, TACSTD2, TAF15, TARDBP, TBC1D13, TBL1XR1, TCF20, TCN1, TCTN1, TCTN2, TCTN3, TFPI, TFPI2, TFRC, TGFB1, TGFB2, TGFBR2, TGM2, TGOLN2, THBS1, THSD4, THUMPD1, TIA1, TIMP1, TINAGL1, TLR2, TLR3, TLR5, TM2D1, TM2D3, TM4SF4, TM9SF1, TM9SF3, TMED4, TMED9, TMEM106B, TMEM106C, TMEM131, TMEM132A, TMEM181, TMEM231, TMEM245, TMEM259, TMEM260, TMEM43, TMEM59, TMEM67, TMEM87A, TMEM87B, TMEM9, TMPRSS4, TMX3, TMX4, TNC, TNFRSF11A, TNFRSF11B, TNFRSF19, TNFRSF21, TOR1AIP1, TOR1AIP2, TOR1B, TOR2A, TOR4A, TPBG, TPD52L2, TPI1, TPP1, TPR, TPST1, TPST2, TPX2, TRHDE, TRPV4, TSKU, TSPAN1, TSPAN13, TSPAN15, TSPAN3, TSPAN31, TSPAN33, TSPAN8, TTC17, TTYH3, TUBB, TUFM, TWSG1, TXNDC11, TXNDC15, TXNDC5, UBA1, UBAP2, UBAP2L, UBQLN2, UBXN4, UGGT1, UGGT2, UGT1A1, UGT2B15, UGT8, ULBP3, UMPS, UQCRC2, UST, VANGL1, VASN, VCAN, VCL, VCP, VDAC1, VDAC3, VPS4B, VSIG1, VSIG10, VSIR, VTCN1, VTN, VWA1, VWA7, WFDC2, WFS1, WNT7A, XPO1, YBX1, YIPF3, ZNF880
Column: mmc3.xlsx-Table_1-Gene_Names
Caption: Supplementary File 3

Paper: PMC10580047 (part 5 of 6)
